Paper: PMC10344904
Gene lists read by software from the paper's tables and supplementary files (Rummagene). Names were converted to human gene symbols, whatever the organism studied; row order is not kept.

Column: 41420_2023_Article_1485.pdf-10-Regulator
Genes (14): TMT1A, METTL16, METTL14, FTO, ALKBH3, METTL5, ALKBH5, YTHDC1, ZC3H13, ZCCHC4, CEBPZ, ALKBH1, METTL3, WTAP
